Paper: PMC9827562 (part 1 of 5)
Gene lists read by software from the paper's tables and supplementary files (Rummagene). Names were converted to human gene symbols, whatever the organism studied; row order is not kept.

Column: EMBR-24-e55345-s013.xlsx-ARID1A-RNA-seq_Differential_Expression_Analysis_Report_Scramble_vs_siARID1A
Caption: the transcriptome with 1,263 up‐ and 230 downregulated genes (Fig EV3B and C; Dataset **EV5**)  Dataset EV5  Click here for additional data file
Genes (663): SPATC1L KLHL41 C16orf96 CYP4F22 CABP7 ADM5 VILL RNF112 HAPLN2 CAPN6 SERHL2 CD14 ANTXR1 PRR22 CCDC88B TTC24 PBXIP1 SCRT1 NOG RELB H1-2 CHRDL1 SLC7A7 SDHAF4 PLEKHG6 RNF11 LYRM9 KRT13 BBC3 GAP43 P2RX2 TAS2R5 RAB33A C2CD4A NR4A1 KREMEN2 PDE6G RGS11 CREBRF CASS4 PYGM SULT2B1 MEI1 MYOM3 PODNL1 ABCA10 ZSCAN10 PIM1 CKMT2 CHP2 CCR10 IL1A LRMDA NFASC PGK1 FOXA3 KRTDAP BAIAP2L2 IER5L RAB26 RIN2 NCMAP DNAH17 HSD17B13 PEX11G PPP1R15A LGALS1 SMIM45 ARHGDIA JAM2 BEST1 SYT4 DOK7 UBN1 CPLX2 ORAI3 H2BC17 PLEKHA4 TP53TG5 TCAF2 DDIT4 FDXACB1 SLC45A1 ACTA2 CXCL1 GLIS1 AXL H2BC5 PPFIA4 CLIP3 DNALI1 C11orf96 TCEA3 ARMH1 GNPNAT1 DOK3 CAPN12 PCDHGA11 RHCE TMEM45B ADRA2B AGR2 NYAP1 C1S ARK2C GNAT2 H4C9 TSC22D3 ISG20L2 RGS14 GRIN3B MX1 BTN3A1 CXCL8 CTXN3 TF ANKRD33B OTUD1 POM121C PIGZ POGLUT1 MYPN CHST12 FAM53A HAS2 C5 TMC8 INPP5D SMIM1 DHRS9 HERC3 EGR3 FGF20 TMEM91 WDR93 SLC39A2 BST2 TIPE1 OPN3 VWA7 CCKBR BNIP3 ASCL5 SERPING1 GADD45G TFR2 OTOF RAB7B TLE6 LOC112694756 ACAP1 COL5A1 HES7 CFAP53 PACRG SLC4A5 PCDH19 ANXA9 H2BC7 VAMP5 NIM1K SRRM3 GCNA MTMR11 GABARAPL1 CFAP144 IQCH LTBP2 ZNF367 TNFRSF12A ARL14 FAM43B CD52 KIF12 PDK1 YY2 CLDN7 POU4F2 IL17RC FAXDC2 FAM131B SH3RF2 DHRS12 PPT2 UPK1A OR4D1 H4C5 LCN15 PDPK1 DGCR6 IL11 POMK SOX4 COXFA4L2 TRIP10 KCNK3 GDF15 CNN1 PRSS3 SLC67A1 CCDC33 MAP6 SDHD SCG5 GOLGA8R UTF1 GCOM1 MYO15A ARRDC3 TMEM225B ZNF467 ASNS TLCD3B DNAH10 PDPN ANKDD1A HSH2D UBE3C ADAM21 ZNF587B SALL4 SLC27A1 POSTN S100A2 LIPG SIRT4 TFPI SLC17A7 JAKMIP3 TMEM40 PMEL ROBO2 KCNA2 PTF1A HSD17B14 PTGES SFXN2 AREG SCN2A GLYATL1 ELF3 H3C2 H2BC18 IL18 C8orf58 CCDC146 NEFL MYOD1 USH1C CILP TMEM130 PLPP2 SAT1 H2AC11 ABCC11 TMEM132B TAC1 FRMD1 CYBRD1 MAP3K12 HTR3A SULF1 VSTM2B EGR1 STKLD1 LTBR CHRM4 NRN1 PDE4B NAB2 COPZ2 FBXO27 ENPP5 TMEM221 MAFF SYNPO HELT ICOSLG TINCR C1orf167 SPDEF FAM131A MT1F AGAP2 CIART CRB1 ATOSB FTSJ3 SNCG ANGPTL1 UTP20 SLC44A4 SAMD14 AKR1C2 SAXO4 TNFRSF13C SYNGR3 TNNC1 DDIT3 SEMA3B CFAP96 DGAT2 PTX3 PRR15L GIPR CACNG6 KCNJ4 SPRYD4 FRZB HLA-DQA1 THBS3 ODAD1 ZFP36 ZC3H6 KCNC1 RASA4B TUBB3 SHANK1 CACNB4 KRT17 RDH16 MT2A BHLHE40 MRC2 TXNIP PSMB9 CYP4X1 POLD4 ADM RNLS GRM3 CTSS SYCE2 CDKN2D PHKG1 KIF25 FEZF2 BEST2 MARCHF10 TMEM191C FEZ1 HILPDA CIMAP3 SPOCD1 NAP1L3 B3GALT4 NFATC3 SLC5A8 BTK MAPKAPK3 EFEMP2 NDRG1 MMP11 SYT6 LRRC75B SLC16A11 PIK3IP1 ARTN ACAD11 IER3 ELAPOR1 CXCL3 PCSK1 NEFH C1QL4 FBXO2 PRRT2 INHBE CPNE7 ABCA4 SCX FBXO36 SELPLG MYO15B FOS CTHRC1 C1orf54 CPT1C EOLA1 SYT5 DNAH5 ITGA2B CNTD1 ENTPD1 STMN3 ECHDC3 ATF3 GCNT4 SRGN GRIN2B RANBP3L PLCD4 EGR2 KANK3 CA9 TNF DUSP1 SLC5A5 WNT16 GSN TMEM200A OLFM2 ADAMTSL1 CDK3 C1QTNF12 LIX1 PTPRN PGAM2 STRAP YPEL1 TMEM35A CGA SLC2A14 POFUT4 NEURL1B FBLL1 TREX2 H1-4 GABRR2 C1QL3 CFI TMEM74B STAR YBX2 GUCA1B PRSS36 CCDC178 HLA-DOB YPEL3 NCOA5 DUSP8 TCEAL7 ANKRD37 FILIP1 ATP6V1G2 H2BC26 BCL3 SKAP1 AIFM3 JAK3 DNAJB9 RCSD1 SCNN1A NLRP1 FGF21 CNTF SHISA4 COX16 GNRH2 SOHLH2 ARID1A AQP4 TNFRSF9 MST1 SERINC4 PLSCR4 TNFAIP3 PLXNA4 ADAMTS15 BEND5 SHOX2 INSM2 SLC4A9 CTF1 H2BC15 TRPV2 TINAGL1 NOXRED1 C9orf43 TEKT3 ELSPBP1 LASP1NB CYGB SRPX SECTM1 LGR6 LGI4 NPIPB6 ANKRD1 LOXL4 MAP1LC3B2 SCARA5 ABTB1 TMEM31 SARDH INHA HSPB8 SOWAHD FAM20A IZUMO1 LRRC4 TSPAN2 ICAM5 PLAU DHDH DAND5 KLF10 GBP1 ALDH3B1 OASL ERFL PLA2G4D GLI1 PGGT1B RAB38 SFT2D1 GPR101 TMEM169 ENPP3 PPP1R3C SERPINE1 CXCL2 PTPRR ETV7 UNC5B NFATC4 BHLHE41 MCHR1 GRIK3 TNFSF12 HOXA13 TOX CELF4 MVP BABAM2 PARP10 ZNF34 SNAPC1 IL15 SLC38A12 OLFML2B GPR75 PDK4 S100A1 TGIF1 JUNB FAM47E C3 PLPPR3 MPV17 APLN SIX2 GRB7 ABI3BP LTA STC2 MMP10 NR4A2 PFKFB4 YPEL4 SOCS3 DKK3 PER2 LGI1 LRRC4B HNF1B RAX ALDOC MSTN ISG15 SGCA TNFSF10 OVGP1 CPEB1 TRPM3 NMUR2 PCK1 GADD45B DORIP1 LHX5 GREM1 PTGIS AMER2 MAP2 BARX1 KISS1R ENTPD8 LRP2BP CITED2 PCNX3 ACRBP DKK1 LAMP1 CFAP58 CACNG4 SLC25A34 ZCCHC18 H2BC6 ASTN2 TMEM229B CRYAB RASA4 CLUL1 NFKB2 CD70 PDZRN4 PPP1R1C TUBB8B H2BC11 PCDH8 CCDC92B RNASE1 YPEL5 AMMECR1 ADAMTSL4 INHBA FAM110D LRRC36 PTPRH STMN4 C2 PCP2 ANKRD65 GPR162 C19orf38 HSPA1A C19orf18 TSPAN1 TMOD4 SLC16A5 PRRX2 CPED1 SAXO5 PRKN C16orf86 GADD45A IL32 PF4 SH2D3C PNCK EMP3 PTGFR COX6A1 DRD4 CLTRN STRA6 GGT1 ANG PTP4A3 SHFL BEAN1 CA14 INSC RBM44 PAQR8 PAMR1 MYCN CAMK1G GPR137C ZNF418 STC1 FPGT-TNNI3K ASAH1 TTPAL GUCY2D NPR3 SPTSSB SLC35A4 PCDHGC3 IGLON5 OPRL1 H2BC21 MAT1A

Column: EMBR-24-e55345-s013.xlsx-ARID1A-Unnamed_1
Caption: the transcriptome with 1,263 up‐ and 230 downregulated genes (Fig EV3B and C; Dataset **EV5**)  Dataset EV5  Click here for additional data file
Genes (662): SHANK1 AMER2 TINCR PDE4B CACNG4 RASA4 NFASC DNALI1 CFAP144 SULF1 C2CD4A TAS2R5 CNTF PLEKHG6 HSH2D FTSJ3 ADAMTSL4 C3 CTSS SHOX2 KRTDAP SLC35A4 RAB26 ITGA2B TLE6 GCNA PTGES YPEL4 HILPDA AXL BCL3 PPP1R15A SPRYD4 PCDHGA11 ANKRD37 GLYATL1 AKR1C2 LGI1 ICOSLG HERC3 HSPB8 NRN1 MAPKAPK3 HSPA1A CD70 ZFP36 ABCA10 POMK LGI4 TMEM229B PDK4 INHBE PLXNA4 CPLX2 SAT1 CCDC33 ZNF34 RDH16 SLC67A1 CRYAB CIART ZC3H6 MYPN DNAH17 ZCCHC18 TGIF1 GLIS1 HLA-DQA1 H2BC17 GDF15 SRRM3 CACNG6 PPT2 DDIT3 RAB7B SRGN ISG20L2 UBN1 STC2 INHBA CREBRF ISG15 SLC4A5 BEND5 FILIP1 ENPP3 PDPK1 RGS11 SLC27A1 ACTA2 OLFM2 NFATC4 SIRT4 GREM1 H1-2 PARP10 MAP3K12 SLC44A4 IZUMO1 DGAT2 GRB7 PIM1 RAB33A CHRDL1 TMC8 ROBO2 HTR3A FRZB SPOCD1 BBC3 TREX2 H3C2 TMEM40 LGALS1 C2 PGAM2 CABP7 HNF1B OVGP1 THBS3 ETV7 PTX3 PRR22 SDHD BHLHE41 DDIT4 TCEAL7 MYCN ARTN CFAP53 CIMAP3 POFUT4 CTF1 STRA6 SAXO4 H2BC11 ADM ADAMTSL1 CPT1C SCNN1A SLC16A5 DHRS9 SEMA3B SERINC4 ARID1A STAR SHISA4 SRPX STRAP GRM3 SELPLG CAPN12 UNC5B BEST1 POM121C NR4A1 TMEM91 ABCC11 KANK3 IL1A TRPV2 SLC39A2 WDR93 SDHAF4 COX16 TEKT3 ADAMTS15 RELB TNFRSF12A TNFSF12 NAP1L3 RGS14 TTPAL GNPNAT1 TNF GADD45A ANTXR1 FBLL1 PBXIP1 TMEM74B OTUD1 JAKMIP3 OTOF SOCS3 H1-4 GRIN2B TMEM169 CDKN2D POGLUT1 RANBP3L S100A1 ABTB1 CCKBR DKK1 KLF10 TNFRSF13C TCAF2 EFEMP2 GPR162 NOG PCK1 UPK1A FEZ1 ANG SLC7A7 TP53TG5 NR4A2 C11orf96 AREG CRB1 SYNGR3 RNF11 SLC25A34 PDZRN4 C19orf18 MT2A NEURL1B CAPN6 IGLON5 GAP43 CGA USH1C C1orf54 MAP1LC3B2 CXCL3 MAP2 PNCK TMEM191C PFKFB4 CCR10 FDXACB1 ERFL PRR15L ECHDC3 GADD45G HAS2 GRIN3B SAMD14 UBE3C SPATC1L SOWAHD TXNIP TF C9orf43 H2BC26 ASTN2 AIFM3 TFPI PLSCR4 MT1F DAND5 HSD17B14 COX6A1 IER3 C19orf38 POLD4 RIN2 PLAU TCEA3 H2AC11 CYBRD1 COPZ2 GUCY2D FOXA3 SGCA ORAI3 RNLS CILP SKAP1 ASAH1 ALDOC YY2 GADD45B NIM1K PER2 SNCG SHFL CD52 GIPR MX1 SERPINE1 AMMECR1 FAM20A SH3RF2 GNAT2 TMEM45B YPEL1 SLC17A7 GABRR2 PEX11G VWA7 PRSS3 CACNB4 RASA4B PCDH8 ACAD11 PLEKHA4 FAM47E LOXL4 ZSCAN10 LTBP2 LRRC4B ENPP5 FAM131A CFAP96 FAXDC2 SCARA5 ATF3 FGF20 TRIP10 EGR2 H4C5 DNAJB9 STC1 TNFRSF9 BTN3A1 H2BC7 PRKN FEZF2 ELAPOR1 UTF1 ATOSB KREMEN2 FAM110D FBXO2 MAT1A PTPRR LTA KCNA2 DUSP1 KIF25 SLC5A5 C1orf167 H2BC6 CTXN3 ANKRD1 TIPE1 OLFML2B LCN15 MPV17 GCNT4 B3GALT4 CFAP58 AQP4 LHX5 PGGT1B NFKB2 TMEM132B SARDH CLTRN TMEM200A FBXO27 CA14 KIF12 DNAH5 TOX SYCE2 ACAP1 NMUR2 FGF21 GABARAPL1 LIPG PCDH19 TRPM3 EMP3 BST2 IL15 NEFL MSTN EOLA1 GGT1 SFXN2 ABCA4 ENTPD1 SERPING1 ATP6V1G2 BHLHE40 RCSD1 CA9 LRRC36 ZNF418 TAC1 AGAP2 CYP4F22 LIX1 MYO15B POSTN DNAH10 C8orf58 PRSS36 ADAM21 SMIM45 OASL ZNF367 NPR3 TSPAN2 PODNL1 PCP2 ANKRD65 MYOM3 ADRA2B RHCE OPRL1 CXCL8 ZNF467 MMP11 MYOD1 IL17RC CITED2 EGR3 SYT5 CTHRC1 PSMB9 JAK3 SLC2A14 PMEL PPFIA4 SH2D3C CYGB LASP1NB EGR1 SULT2B1 JUNB NAB2 PTP4A3 ELSPBP1 IL32 RAB38 H2BC5 HSD17B13 IL11 PTGIS MTMR11 SNAPC1 YPEL3 BNIP3 CYP4X1 CHP2 DHRS12 ARRDC3 LTBR COL5A1 MCHR1 INSM2 GPR101 SLC45A1 PAQR8 CPEB1 CHRM4 BEAN1 HELT ENTPD8 C1QL4 RNASE1 TMOD4 NCMAP H2BC21 ACRBP PCSK1 COXFA4L2 TNFAIP3 TTC24 MYO15A ADM5 SYT6 ARK2C ELF3 SAXO5 DOK3 LRMDA TMEM31 CCDC88B MEI1 ICAM5 CXCL1 CFI BEST2 TNNC1 ODAD1 TSPAN1 HAPLN2 TMEM35A TINAGL1 PIK3IP1 CAMK1G SERHL2 ASNS CPED1 TFR2 CDK3 PYGM SYNPO KLHL41 INPP5D CHST12 GRIK3 PIGZ TMEM130 TNFSF10 INHA PGK1 WNT16 SLC5A8 ARMH1 VILL ANKRD33B NFATC3 PDK1 KCNK3 MARCHF10 YPEL5 S100A2 ANXA9 RNF112 MRC2 CASS4 NPIPB6 CELF4 C1S H4C9 STMN3 LAMP1 PACRG TUBB3 YBX2 MAFF FAM131B KISS1R P2RX2 CLDN7 MST1 SYT4 IL18 KRT13 CPNE7 C16orf86 FBXO36 TUBB8B GUCA1B SALL4 ARHGDIA CNTD1 SFT2D1 SCG5 PHKG1 FRMD1 FOS CKMT2 DORIP1 KRT17 PTPRN AGR2 POU4F2 JAM2 SOX4 PTF1A STKLD1 CNN1 BTK DCAF5 PCDHGC3 ANKDD1A SPDEF DHDH APLN VAMP5 SLC4A9 PAK6 IER5L PDPN FPGT-TNNI3K VSTM2B CCDC146 SOHLH2 PLCD4 CCDC178 ARL14 MMP10 NOXRED1 PRRT2 HOXA13 GCOM1 PLPP2 CLIP3 GLI1 SCN2A RAX PRRX2 GNRH2 TSC22D3 KCNJ4 KCNC1 STMN4 MVP SIX2 BABAM2 ANGPTL1 ASCL5 UTP20 DUSP8 NEFH BARX1 C1QTNF12 PDE6G LGR6 BAIAP2L2 H2BC18 GPR137C ZNF587B OR4D1 LYRM9 C1QL3 LRP2BP NCOA5 INSC SLC38A12 SPTSSB PTGFR CXCL2 CD14 PTPRH RBM44 HES7 GOLGA8R TMEM221 CLUL1 DKK3 PLA2G4D TLCD3B SMIM1 IQCH LRRC4 OPN3 C16orf96 FAM53A PPP1R3C TMEM225B H2BC15 PCNX3 DOK7 NDRG1 PLPPR3 HLA-DOB NYAP1 ABI3BP SCX GPR75 FAM43B MAP6 GSN PPP1R1C ALDH3B1 LRRC75B SECTM1 GBP1 NLRP1 PF4 C5 SLC16A11 DRD4 PAMR1 SCRT1

Column: EMBR-24-e55345-s013.xlsx-ARID1B-RNA-seq_Differential_Expression_Analysis_Report_Scramble_vs_siARID1B
Caption: the transcriptome with 1,263 up‐ and 230 downregulated genes (Fig EV3B and C; Dataset **EV5**)  Dataset EV5  Click here for additional data file
Genes (936): DACT3 RAX PAQR8 KRT75 S100A2 GNRH1 ZNF66 ZNF124 CACNB4 DENND2A DUSP9 GALNT12 HAAO BARX1 GRIN3B COXFA4L3 NFKB2 PDZD7 MEI1 FAM110C SECTM1 DYNLT2 FAM43B CRIP3 PGAM2 H2BC21 HPCA SMIM1 AXL MAP3K12 CYP20A1 GARIN1A H4C9 EMP3 CDKN1C HSD17B8 ZNF583 KCP VILL GNRH2 CACNA2D3 UTP14A SPRED2 C1QTNF3 CCDC61 TTC24 TNFRSF13C TMEM74B SLC4A5 GCNT4 TIGAR PTPRH QRICH2 PRICKLE3 HAS2 CHRNE TNFRSF12A PLAU FOLR1 NAB2 TBX6 TUNAR H2AC25 KLHL10 PCK1 TLCD3B SLC35F3 SLC35D1 SLC5A5 PCP2 WNT6 CD72 RASA4B TLE6 CFAP58 KCNJ4 FAM47E S100A14 CASKIN1 STMN4 UNC5A TPM2 TSPOAP1 SLC66A3 RBP1 SLC25A27 SLC17A7 ARMH1 TAGLN3 YPEL1 C1orf232 KIAA0825 IL17RC PAMR1 PIGM GPR162 H2BC26 SLPI GGT1 AURKC SLC16A5 RBM4B PIM1 TMEM59L EBF4 RAB3A EDN1 GFY SELPLG SAXO5 RHOB C3 UTP20 SFRP4 BBC3 FAM222A BNIP3 EEF1AKMT3 DEPP1 ODAD1 SFXN3 EFNA3 HBQ1 RAPGEF3 MXRA8 AP4E1 ADM TMEM54 P4HA1 VAMP5 ZNF107 GPATCH4 CXCL1 SULT2B1 RAB33A CXCL2 HYAL1 IGFBP6 VEGFA NFATC4 GAB2 TMEM130 SMIM45 FABP3 EXOC3L4 KCNA1 FGFBP1 CIART RELB LIAT1 ANG SLC12A2 LRRC73 RGS14 FGF8 SERHL2 MESP1 KCNK3 CRIP2 FPGT-TNNI3K H2AC11 RDH16 ACRBP SAMD14 ACBD4 AFAP1L2 PACRG FIGNL2 NOL3 VIL1 DUSP8 FAM90A1 ANKRD1 C7orf25 CCM2L ALDOC MMP11 CFAP77 KAZALD1 CLCNKB MAPK15 MCHR1 TREX2 GADD45A CNTF TMEM255A PER2 SPOCD1 TSPAN2 LIN7B NEFH GDPGP1 SERPING1 PTGES CERS4 PIGW CCDC88B SLC7A7 ARID1B CRABP2 NOTUM IGSF21 NOS3 CRYAB GPR173 DNAAF8 FUT1 PGK1 PRR35 ZNF395 INAFM1 CRACR2B LYRM9 SEMA4A A4GALT OPRL1 DKK3 TCAF2 PTPRN EGR2 WNT9B RASA4 ADGRB2 GPSM3 HAPLN2 ISM2 ASS1 IQCE ENTPD7 ZNF268 VLDLR SPDEF TTC1 MGAT3 GDF15 ATF5 ARL6IP4 AHNAK DDX47 CCER2 GREB1 MID1IP1 H3C2 DTWD2 FBLL1 RAB26 JAK3 RSPH14 RCOR2 ECHDC3 COL23A1 IGLON5 PDK4 IGDCC3 PCED1B STAB1 ELFN1 FAXDC2 PTGIS NTRK1 LY6G5C CA3 MYCN POSTN ESPN ZNF559-ZNF177 LIMS2 TCIRG1 CELF4 CREBRF TOX CTF1 SAPCD1 FAM131B HLA-DOB SCNN1D ELSPBP1 PIK3CD MAFF FERMT3 TRIM7 H2BC11 CCDC92B ZNF28 TRMT6 PGGHG SH3BGR CALCB MDK MYOM3 VSTM2B PEX11G TMEFF1 WDR27 SCNN1A TRPV6 SHANK1 P2RY2 HES7 RAMP2 TRIM6 RILPL1 POU2AF3 PRR22 GBE1 DUS4L-BCAP29 SLC4A4 CD226 RGS16 THRA MARCHF10 CCR10 ITGA2B NRTN PRKAR1B DNAH2 WDR86 RGS11 ERFL ZNF37A PCSK4 YBX2 NRN1 ENPP3 H1-2 TAC1 HSH2D IL11 C19orf38 PPP1R15A PRSS8 EFNA2 FKBP1B NOL9 TUBA4A MYO15B IL1A RNASE1 C2CD4C CTNS TNNI3 NOL6 NXPH4 NLRP1 MYOD1 SLC7A3 PRPH RASIP1 BHLHE41 TMC4 TRPM3 FBXO36 CCDC33 ICAM5 LOC112694756 GABARAPL1 HSPA1A CYS1 DDIT4 H2BC4 GPR75 UNC5CL CCDC138 SEMA3B CHST13 CFI PGF SLC38A12 TIPE1 ALDH3B1 CPT1C IQSEC3 KEL NKX6-2 NOXA1 ASTN2 SAT1 INSM1 HOXA13 MMRN2 CLDND2 SLC16A11 RRP15 PCK2 GUCY2D PLPPR3 KIF17 NR4A1 APOBEC3B HMCN2 CCDC87 C16orf89 HES4 TRPV2 EMID1 ADAMTSL4 TNNC1 FBXO2 KANK3 B3GNT3 SAXO4 FOXA3 AQP6 RRS1 GABBR1 ZNF467 HSPG2 ZNF81 ADHFE1 KCNB1 ELAPOR1 KLHL41 RCSD1 CLK3 TSC22D3 NUAK1 DHRS12 BEST1 SLC16A3 NTNG2 ROBO3 TGIF1 COL26A1 IFI27L1 KIF12 PDK1 POP1 EXD3 PRRT2 TRIM47 ZNF836 HSPH1 PTH1R CTHRC1 ZSCAN10 EML2 DOLK RNF112 GRB7 ANKRD37 SPAG4 PTX3 KCNQ1 ARVCF TINAGL1 GRIN2D FAM131C STRA6 NAA80 LGI4 MTHFR PPP1R10 CA9 YPEL4 ETV5 PRR29 CAPN12 H3C10 TMEM40 SLC5A8 ZNF91 SLC67A1 VASN COL5A3 COXFA4L2 LOXL4 CD74 EPOR DEMA1 DUSP7 H2BC15 BNIP3L AMHR2 CPNE7 CNTD1 TFR2 F12 NOL4L SNAI3 RIPK1 LCN15 INHBE LTBP2 FOS ABCA4 CLDN4 ADRA2A CXCR4 OLFM2 MAP1LC3B2 HTR3A ACSL3 ETV1 ANKZF1 TMEM35A PIGZ PCDH17 ATP4A SPSB3 ABHD1 MISP3 CCDC86 EFEMP2 MXD3 TAMALIN RASL10A HELT PTPRR DDIT3 MTMR11 LRRC4B GNL3L SYNC ZC3H4 PCOLCE SYCE2 POLD4 SCUBE3 GNA15 RNLS ZNF449 SOX4 NYAP1 ATOSB CCDC24 DOC2A RBM12 ZSCAN5A CACNG6 ORAI3 BHLHE40 FEZ1 PRKN SPHK1 TOR4A TNMD NCOA5 SNTA1 SLC4A9 ADAMTS7 INSC PDE6G GLCE SYTL1 FAM131A SIRT4 FAM167B GRIN2B NPHS1 SPATA1 UPK1A AVPI1 ACHE H2BC6 RGL3 TNFAIP2 TMEM229B FAF2 CCDC74B NUDT18 ABI3BP LAG3 PFKFB4 SRPX C1QTNF12 SERPINB9 ACSF2 SRGN KISS1R HAND1 MATR3 CFAP65 MT1F ENO2 PPP6R1 APLP1 SRSF1 OR2AG2 ADAMTSL1 ASCL5 SLC6A17 CSDC2 SCRT1 DORIP1 TXNIP BTN3A3 IP6K3 LYPD3 PPP1R14A MNMIP1 ISG15 KCNN3 PF4 TRPM4 SLC2A14 LRRC75B C11orf96 GLDN P2RX2 NOG ARTN SHC2 TMEM225B IL12A C16orf96 FLNC NPR3 CILP PTP4A3 G0S2 ZNF681 LCMT2 MACROD1 TEKT3 PRRX2 MRC2 DEPTOR SNCG STK32C PCSK1 RAB20 RMDN2 TP53TG5 CCDC81 TGS1 ASB12 APLN NFIX ZNF551 NOTCH3 RANBP3L SOCS3 SOHLH2 BAIAP2L2 ZC3H6 GIPR ZNF544 SCARA5 PROCA1 MCF2L2 ZFP2 WNT4 TF SGCA JUNB H2BC7 METTL25 LRMDA H2BC5 PCDH9 BEAN1 POU4F2 DPH2 PNCK POFUT4 STAR FGF21 B4GALT6 KCNIP2 GLI1 TEKTIP1 HSPA8 CHP2 PLAC9 ANGPTL1 CEND1 RHCE EOLA1 FAIM ACAP1 H2AC15 C1QL4 LPCAT4 PHKG1 DCHS1 CLDN7 ADSS1 PADI3 TMEM191C SLC29A4 CFAP96 SVOPL BOLA1 LMNTD2 PSMB9 STKLD1 EFNA1 CXCL8 DES HERC3 LTBR TSPAN1 DUSP1 WDR81 GUCA1B MBNL1 TMEM31 H2BC17 ARL14 TSSK3 ZNF385C COL13A1 SYCE1L COL9A3 PHF24 ATP6V1G2 OR4D1 ATF3 CALB1 NDRG1 TBC1D26 CSGALNACT1 GSN MADCAM1 LRRC4 TAF9B ATG16L2 RASGRP2 DHDH NR4A2 IL32 EPPK1 CHRD HLA-DQA1 CACNG4 DOK3 MAP6 TMPPE KRT17 COL16A1 GRIP2 DNAJA1 SCX CLMB MST1 TNFRSF9 SMIM24 FLRT1 PTPRN2 HAGHL CTSS FAM110D ZNF587B CFAP44 SMIM10L2A FOXD4 JAKMIP3 FASTKD5 TMEM91 SMTNL2 LMO1 SOWAHD ARRDC3 VMAC SDR42E1 CLPSL2 SDHAF4 SFPQ CLSPN PDLIM4 DRD4 SPACA6 FIBCD1 ZNF594 HLA-F PPP1R3C ARL11 KLF10 NEIL1 S100A16 H4C5 LRG1 RIMS3 FBN3 NT5M SYNPO MT1X EZHIP THBS3 HES1 SERPINF1 VPS37D CA14 OTOF CA11 ELF3 IER3 YY2 RBM44 FBXO27 SEMA4G STBD1 PADI2 SPRY1 CAMK1G DNAH17 LGR6 SLC2A4 SLC44A2 SLC27A1 ADAMTS10 LANCL2 SYT17 MYT1 TUBB8B LRP2BP C8orf58 DOK7 ZMPSTE24 TBX19 NTN3 INHA HNRNPM STC2 VWA7 DLGAP3 LOXL2 HSPB8 PTF1A SARDH GAP43 GOLGA8R CGA ZNF860 MVP KNDC1 PPP1R1C FAM20A C1orf54 PDGFB AZIN2 NGFR ZNF541 BST2 LMBR1L CSRNP1 ADAMTS4 HSD17B14 GALNT8 PPFIA4 CRYBB3 ALKBH8 NECAB2 STUM KIF25 MATN1 SH2D3C TM6SF2 ANKDD1A PPP1R3G DENND6B BCLAF1 HILPDA PATL2 CPLX2 LHX5 ABTB1 DTX1 NIM1K H1-4 LTC4S SKAP1 ASGR1 MAP1LC3C URB2 ZFP36 H2BC18 DNAH11 IRF6 NMRK2 CD52 ST8SIA2 STX1B ASNS BCL3 SLC44A4 RIPPLY2 TRIP10 PLCD4 PRSS36 HSD11B1L AMMECR1 RASSF5 GRIA3 RAB25 NEUROG2 DLL1 USH1C CLEC4F H2AC6 ARK2C C16orf86 TMC8 PHF21B CD70 LASP1NB AIFM3 FKBP2 SULT1C4 METRNL APOE RRAS PLAUR FADS3 PRSS3 PROM2 TEKT2 YPEL3 KREMEN2 HEPHL1 SALL4 TMEM92 C1orf167 TMEM200A TNF CYP4F22 SYNGR3 OVGP1 INHBA ST6GALNAC1 POLR1G DNALI1 CLTRN STC1 NEURL1 TAS2R5 S100A1 FRMD1 PLOD2 B3GALT4 DAND5 BOK NEFL STON1 MYBPC2 REELD1

Column: EMBR-24-e55345-s013.xlsx-ARID1B-Unnamed_1
Caption: the transcriptome with 1,263 up‐ and 230 downregulated genes (Fig EV3B and C; Dataset **EV5**)  Dataset EV5  Click here for additional data file
Genes (941): SEMA4A FAF2 YPEL1 FAM110D S100A16 JAK3 PPP1R10 A4GALT DHDH ECHDC3 KLHL10 ODAD1 NOG TMEM54 HSPH1 ZNF268 CHP2 DPH2 LPCAT4 TMEM35A DRD4 EEF1AKMT3 TMEM191C ASB12 EOLA1 OTOF VSTM2B NT5M NXPH4 GLDN H2BC26 HMCN2 SCRT1 LCMT2 TMEM130 H3C2 ELSPBP1 FAM43B CA9 COL13A1 WDR86 SYCE1L CTHRC1 GPR75 COXFA4L3 TCAF2 TPM2 CXCL2 NTRK1 LRG1 SEMA3B NAA80 GABARAPL1 INSM1 TAMALIN NAB2 CLEC4F TBX19 PDK1 FOXD4 SRGN TMPPE CFAP44 INHBA SHANK1 RHCE ZC3H4 PRSS36 DLL1 PDGFB ADAMTS10 PTPRR DUS4L-BCAP29 ARK2C FASTKD5 TEKT3 C16orf96 CLDND2 LRP2BP DDIT4 CD226 KLHL41 CLCNKB S100A14 COL5A3 PRPH SNCG MVP SLC7A3 LGI4 NRN1 C2CD4C RBM12 PIGM PCDH9 DNALI1 MT-ND5 LOXL4 SLC27A1 ABHD1 H2BC17 CACNA2D3 KNDC1 TNF TAC1 GFY C1QTNF3 SDHAF4 GPSM3 WDR81 GDPGP1 TRIM6 PIGZ RASGRP2 SMIM10L2A DTWD2 SHC2 OLFM2 GRIN2B P2RX2 RASL10A AFAP1L2 FAM110C ABCA4 GSN TMEM91 DUSP9 CILP TTC1 UTP20 C7orf25 DEMA1 ACHE FIGNL2 IP6K3 MYOD1 TFR2 NOTCH3 CCDC33 EPOR RILPL1 C16orf86 GADD45A TAF9B SFPQ GAP43 ENPP3 TSSK3 ANKRD1 FGFBP1 GRB7 CLMB ATF5 COL26A1 DLGAP3 CLSPN APLP1 TNMD PPP1R3G ZNF28 CCDC24 INSC SOX4 TRPV6 STKLD1 PTH1R FAM47E KLF10 LRRC73 IQSEC3 SFXN3 TMEM40 DYNLT2 DUSP8 NIM1K SIRT4 MTHFR SLC2A14 HES7 CAPN12 GNRH1 MAP3K12 SAMD14 C16orf89 LTBP2 ANKZF1 PTP4A3 TBX6 POU2AF3 ZSCAN5A TM6SF2 DEPP1 PROM2 FAIM EZHIP HES1 ZNF541 IL1A TNFAIP2 DOK3 SELPLG TEKT2 FABP3 CLTRN G0S2 PNCK ESPN SAXO5 MYT1 CYP20A1 AIFM3 SLC4A5 SMIM24 FAM20A FOXA3 MXRA8 HYAL1 NPHS1 SMTNL2 PRSS3 GPATCH4 LCN15 TSC22D3 FBXO27 FEZ1 C1orf167 AQP6 MT1X DENND6B CRYAB MCHR1 MT-ND4L LRRC4B DENND2A GUCA1B SERPINB9 HPCA C1orf54 CTF1 HAPLN2 TMC4 EFNA1 AP4E1 PLAUR ASGR1 ZNF395 BST2 SULT1C4 DNAH2 SFRP4 CACNG4 MAP1LC3B2 POFUT4 PTPRH GDF15 ZNF449 TNFRSF9 CEND1 SAPCD1 ISM2 RGS11 MST1 NOL6 HERC3 LTC4S H2BC6 RDH16 RIPPLY2 CRIP3 ADRA2A TMEM255A SCX RBM44 HSPA8 SRPX MMRN2 RAX PIGW APOE ETV5 YBX2 MATN1 CD72 MNMIP1 SLC29A4 BEAN1 FBXO2 APOBEC3B LMBR1L MGAT3 KIAA0825 SALL4 ZSCAN10 ZNF559-ZNF177 CFAP96 NEFH MTMR11 H2AC15 RSPH14 CREBRF PTGES COL16A1 GRIA3 CCDC81 SPHK1 SNTA1 CRACR2B FKBP2 PER2 GIPR SECTM1 IRF6 FKBP1B RASA4 MARCHF10 NOTUM ZNF836 ADAMTSL1 VMAC SLC6A17 FAM90A1 ADAMTSL4 STBD1 NKX6-2 TIGAR MRC2 MYO15B CD52 ITGA2B ZFP36 SERHL2 ACBD4 SLC4A9 RNF112 APLN TGIF1 SPRED2 NEUROG2 METTL25 UNC5A RIMS3 IER3 CCDC87 ARRDC3 FOLR1 PRR29 NGFR TMEM31 MAP1LC3C SLC25A27 TMEM229B DUSP7 TLE6 SMIM1 PDZD7 PHKG1 CYP4F22 TIPE1 FERMT3 SCNN1A ZNF91 MT-ND6 SPDEF SRSF1 STRA6 FGF8 NECAB2 TINAGL1 UNC5CL C1QTNF12 ALDOC STAB1 DDIT3 CRABP2 RASSF5 H1-4 PLPPR3 FAM131B GBE1 LGR6 RAB3A ADM JAKMIP3 SPOCD1 GPR173 TMEM92 PAQR8 WNT6 B3GNT3 JUNB NYAP1 ZNF385C ANG WNT9B INHA POU4F2 RNASE1 RRAS CCDC138 H2BC21 INHBE PRSS8 ATG16L2 SPAG4 POP1 PTF1A ROBO3 IQCE THBS3 RBP1 AMHR2 H2AC25 C1QL4 VLDLR BHLHE40 PTX3 HILPDA PLAC9 SLC16A3 NLRP1 BOLA1 SLC35F3 H2BC11 PSMB9 NOL4L CCER2 KISS1R MT1F RASA4B HAGHL SLC16A5 FPGT-TNNI3K CHRNE NUDT18 ZNF81 HLA-DOB ORAI3 TGS1 DTX1 KEL LRMDA BHLHE41 RBM4B PPFIA4 ZNF107 SYNPO LMNTD2 POLR1G FLNC SPSB3 KIF25 SPACA6 PCOLCE LIMS2 H4C5 SLC35D1 ARID1B ACSL3 KAZALD1 PCDH17 ZNF583 FGF21 CTNS H2AC11 KANK3 MT-ND4 CSDC2 CSGALNACT1 P2RY2 BTN3A3 PLAU GALNT8 HES4 IGDCC3 DNAJA1 TBC1D26 ARL14 SGCA ATP4A C8orf58 EXD3 DEPTOR VILL TSPOAP1 SDR42E1 EDN1 TAS2R14 VPS37D ELF3 PDK4 RAB33A RGS16 EFNA3 CFAP65 SAXO4 SERPINF1 PRRX2 ENO2 ACRBP SLC12A2 POSTN H2BC5 CA11 HNRNPM SLC38A12 TAS2R5 EBF4 TNFRSF12A OR4D1 ZNF467 PRRT2 HSPG2 GNRH2 UTP14A NEFL TREX2 GRIP2 RCOR2 PPP6R1 CNTD1 AHNAK MYBPC2 URB2 PCK2 PRICKLE3 ELFN1 TOX SH2D3C KREMEN2 IGFBP6 IL32 TRIP10 ZNF544 PPP1R15A HSPA1A GABBR1 FRMD1 PCED1B QRICH2 LANCL2 TP53TG5 B4GALT6 ZFP2 TXNIP HAS2 RAB26 DOLK ELAPOR1 RANBP3L NPR3 TCIRG1 CPT1C TNFRSF13C SERPING1 PTPRN HLA-F CSRNP1 KIF17 CDKN1C CGA MYCN RRP15 SYTL1 RAPGEF3 OR2AG2 GOLGA8R SOCS3 SLC17A7 TMEFF1 SPATA1 ASNS P4HA1 C1orf232 ZNF587B TMEM225B CASKIN1 NUAK1 GRIN3B ARTN DNAH17 TAGLN3 H2BC18 CCM2L RGS14 ACSF2 CPNE7 PCSK1 H3C10 KCNJ4 FBN3 ERFL TRPM3 SLC66A3 LMO1 BARX1 GLI1 RMDN2 SULT2B1 PGGHG MAFF MADCAM1 LY6G5C PDLIM4 CACNG6 VIL1 EMP3 CLDN7 CD74 ZNF860 SLC44A2 UPK1A GAB2 COL9A3 KCNK3 BAIAP2L2 ISG15 ARL6IP4 CD70 NRTN KCNIP2 LIAT1 PROCA1 MT-CO1 SLC5A8 TMEM200A RAB20 TRIM7 H2BC4 PADI3 ADGRB2 RAB25 STC1 USH1C PGAM2 CCR10 ATF3 ENTPD7 PIM1 DOK7 TF NDRG1 ANKRD37 PRKN RCSD1 FAM131C GPR162 CALCB PDE6G RRS1 EPPK1 HSH2D RAMP2 PRR22 VAMP5 GREB1 METRNL SPRY1 CXCL8 GRIN2D BCL3 SKAP1 DNAH11 HTR3A TMEM74B NFKB2 SLC67A1 GNA15 GCNT4 DORIP1 H2BC15 VASN ADHFE1 ASCL5 GNL3L FAM131A CYS1 RNLS DHRS12 MDK NTN3 YPEL3 SOWAHD EXOC3L4 TUNAR PGF H1-2 DOC2A MID1IP1 EMID1 VEGFA STK32C TRPM4 TNNI3 ASTN2 RGL3 ZNF594 STAR FADS3 WNT4 SLC4A4 NR4A2 ZNF551 FBXO36 ICAM5 GALNT12 PCP2 RELB TSPAN2 AURKC PLCD4 ST8SIA2 ALDH3B1 DAND5 MACROD1 KCNQ1 KCNN3 WDR27 TEKTIP1 KCP C11orf96 HSPB8 ASS1 TMEM59L DACT3 S100A1 MYOM3 CLDN4 LAG3 DUSP1 DCHS1 NEURL1 SARDH AMMECR1 CNTF CHRD LYPD3 HEPHL1 FBLL1 LHX5 EFEMP2 CXCL1 HOXA13 STUM ATOSB ANKDD1A H2BC7 CAMK1G AZIN2 BEST1 ZNF37A ACAP1 ZNF124 NOS3 PHF24 SYNGR3 ZMPSTE24 AXL CLK3 SLPI DKK3 TRPV2 MCF2L2 BOK HAAO ETV1 GLCE TRIM47 ALKBH8 NFIX SH3BGR ATP6V1G2 RIPK1 ZNF681 PTGIS ARL11 OPRL1 LIN7B COXFA4L2 GUCY2D EML2 PATL2 CFI PGK1 KCNA1 LRRC75B ADAMTS7 CFAP77 PPP1R3C SLC2A4 NCOA5 B3GALT4 LRRC4 KCNB1 SCARA5 ANGPTL1 NOL9 LOXL2 DES POLD4 NFATC4 BBC3 CELF4 STX1B INAFM1 PTPRN2 CACNB4 HBQ1 PCSK4 SLC5A5 MISP3 SMIM45 ZC3H6 MXD3 ABI3BP YY2 CCDC86 PPP1R1C ADAMTS4 PACRG YPEL4 NTNG2 F12 IFI27L1 PIK3CD BCLAF1 ADSS1 IL12A LASP1NB PF4 FUT1 KRT17 RASIP1 C3 MESP1 CALB1 CRYBB3 NOL3 PFKFB4 BNIP3 IL17RC TUBA4A DNAAF8 BNIP3L STON1 HSD11B1L PADI2 TLCD3B LTBR MATR3 ARVCF C19orf38 MMP11 TSPAN1 CA3 CA14 PEX11G SNAI3 CTSS LYRM9 TRMT6 PPP1R14A REELD1 GARIN1A NEIL1 CRIP2 KIF12 TNNC1 FIBCD1 KRT75 H2AC6 MEI1 DDX47 ST6GALNAC1 CCDC61 CFAP58 PRKAR1B IL11 SCUBE3 PAMR1 FLRT1 CERS4 S100A2 PLOD2 EFNA2 MBNL1 HSD17B8 THRA PHF21B PRR35 SLC44A4 GGT1 SEMA4G ARMH1 RHOB CCDC88B SYNC NR4A1 HSD17B14 HLA-DQA1 CIART NMRK2 TMC8 AVPI1 H4C9 CXCR4 SYCE2 SCNN1D TTC24 OVGP1 FAM222A ABTB1 STMN4 CPLX2 SLC7A7 EGR2 FAM167B NOXA1 NOX5 CLPSL2 SAT1 HAND1 ZNF66 IGLON5 CHST13 COL23A1 MAPK15 SLC16A11 MAP6 SYT17 HELT TUBB8B CCDC74B IGSF21 STC2 PCK1 FAXDC2 FOS VWA7 SOHLH2 TOR4A SVOPL
